Paper: PMC13559556
Source: Rummagene, which extracts columns of genes from supplementary tables. Genes are given as human symbols even where the study used another organism, and not in the table's order.

Column: v1.xml-Table_2-Oncogenic_markers
Genes (6): ALK, BRAF, EGFR, HELLS, KRAS, TP53

Column: v1.xml-Table_3-EMT-_and_immune-related_markers; v1.xml-Table_5-EMT-_and_immune-related_markers
Genes (7): CD274, CDH1, HELLS, IL6, TGFBR3, TNF, VIM

Column: v1.xml-Table_4-Oncogenic_markers
Genes (6): CDKN2A, HELLS, NOTCH1, PIK3CA, SOX2, TP53

Column: tcr-15-08-578-supplementary.pdf-1-Dependent_gene
Genes (11): CD274, CDH1, CDKN2A, IL6, NOTCH1, PIK3CA, SOX2, TGFBR3, TNF, TP53, VIM
